Paper: PMC3735580
Source: Rummagene, which extracts columns of genes from supplementary tables. Genes are given as human symbols even where the study used another organism, and not in the table's order.

Column: pone.0069089.s004.xlsx-Sheet1-IPA_ID
Caption: a priori analysis of only the CpG sites linked to SMC differentiation related genes (**Table S1**)  List of SMC differentiation related genes. (XLSX)  Click here for additional data file
Genes (212): ABCC4, ACE2, ADIPOQ, ADM, AGER, AGT, AGTR2, AGTRAP, AIF1, AKR1B1, ALOX12, ALOX15, ANG, APOD, APOE, ARG1, ATP2B1, BIRC5, BMP2, BMP4, BMP7, BMPR2, CACNA1G, CALCA, CALCRL, CAPN2, CAV1, CCDC88A, CCL2, CCN5, CCNE1, CDH13, CDKN1A, CDKN1B, CDKN1C, CDKN2A, CEBPD, CLU, CMA1, COMT, CRHR2, CTF1, CTNNBIP1, CX3CL1, CXCL16, CXCL8, DDR1, E2F1, E2F3, E4F1, EDN1, EDNRA, EGFR, ELANE, ELAVL1, ELK1, ELN, EPO, EREG, ESR1, F2, F3, F7, FBLN5, FGF2, FGF9, FGFR2, FHL1, FLT1, FOS, FOXM1, FOXO1, FZD4, GJA1, GNA11, GNAQ, GPER1, GSK3B, HABP2, HBEGF, HES5, HGF, HIF1A, HMGA2, HMGB1, HMGCR, HMOX1, HSPD1, ID2, ID3, IFNG, IGF1, IGFBP1, IGFBP3, IGFBP4, IGFBP5, IL10, IL12A, IL12B, IL15, IL1A, IL1B, IL1RN, IL4, IL6, IL6R, ILK, INS, ITGA2, ITGA5, ITGB1, ITGB3, JUN, LEP, LPA, LPAR1, LPAR2, LRP1, MAPK8, MFN2, MIF, MMP14, MMP9, MNAT1, MYB, MYC, MYD88, MYOCD, NAA35, NAMPT, NCF1, NCOA1, NDRG2, NFATC1, NFE2L2, NOS3, NOTCH3, NOX1, NOX4, NPY5R, NQO1, NR4A1, NR4A2, OSM, OXT, PAPPA, PDE3A, PDGFB, PDGFRB, PDPK1, PIK3R1, PLAT, PLAU, PLAUR, PLG, PPARA, PPARD, PPIA, PRKCA, PRKCZ, PRKG1, PRRX1, PTEN, PTGDS, PTGS1, PTGS2, PTHLH, PTPN11, PTPRF, RALBP1, RB1, RETN, ROCK1, RPS6KB1, S1PR1, SF1, SLC9A1, SOCS1, SOCS3, SPARC, ST8SIA1, STAT1, STAT5B, TERT, TFPI, TFPI2, TGFB3, TGFBR2, TGM2, THBD, THBS1, TLR2, TLR4, TNF, TNFAIP3, TNFRSF10A, TNFRSF10B, TNFRSF1A, TNFRSF1B, TNFSF10, TNFSF12, TNFSF9, TRAF6, TRIB1, TRPC6, UTS2, VCAN, VEGFA, VIP, VTN, WTAP, XDH
